Paper: PMC13659818
Source: Rummagene, which extracts columns of genes from supplementary tables. Genes are given as human symbols even where the study used another organism, and not in the table's order.

Column: SC-OLF-D6SC04245G-s001.xlsx-combined_modified_peptide-Gene; SC-017-D6SC04245G-s001.xlsx-combined_modified_peptide-Gene
Genes (11): ALB, AMY1B, HBA2, HBB, KRT1, KRT10, KRT15, KRT2, KRT9, LYZ, SOD1
